Source: Rummagene, which extracts columns of genes from supplementary tables. Genes are given as human symbols even where the study used another organism, and not in the table's order.

Genes (180): ACOD1 ADAR AIM2 AKT1 AKT2 AKT3 AXL BST2 CAPN2 CDC34 CREB1 CRKL CXCL8 DDX41 EGR1 EIF2AK2 EIF4E EIF4EBP1 GAS6 GATA3 GBP2 H3-3A HLA-A HLA-B HLA-C HLA-E HLA-F HLA-G HTRA2 IFI16 IFI27 IFI35 IFI6 IFIT1 IFIT2 IFIT3 IFITM1 IFITM2 IFITM3 IFNA1 IFNA10 IFNA13 IFNA14 IFNA16 IFNA17 IFNA2 IFNA21 IFNA4 IFNA5 IFNA6 IFNA7 IFNA8 IFNAR1 IFNAR2 IFNB1 IFNE IFNG IFNK IFNW1 IKBKB IKBKE IL10 IL12A IL12B IL13 IL15 IL16 IL17A IL18 IL1A IL1B IL2 IL3 IL4 IL5 IL6 IL9 IP6K2 IRAK1 IRF1 IRF2 IRF3 IRF4 IRF5 IRF6 IRF7 IRF8 IRF9 IRGC IRGM IRS1 IRS2 ISG15 ISG20 JAK1 KLHL20 LAMP3 LTA MAP2K3 MAP2K6 MAPK11 MAPK12 MAPK13 MAPK14 MAPKAPK2 MAPKAPK3 MKNK1 MKNK2 MNDA MTOR MX1 MX2 MYD88 NDUFA13 NFKB1 NFKB2 NFKBIA NFKBIB NFKBIE OAS1 OAS2 OAS3 OASL PDE12 PIK3CB PIK3CD PIK3CG PIK3R1 PIK3R2 PLSCR1 PML PNPT1 PRMT1 PSMB8 PTPN1 PTPN11 PTPN6 PYDC5 PYHIN1 RAC1 RELA RELB RNASEL RO60 RPS6 RPS6KA4 RPS6KA5 RPS6KB1 RPS6KB2 RSAD2 SAMHD1 SETD2 SHFL SHMT2 SOCS1 SOCS3 SP100 STAR STAT1 STAT2 STAT3 STAT4 STAT5A STAT5B STAT6 STING1 TLR3 TNF TPR TREX1 TRIM56 TRIM6 TSC1 TSC2 TYK2 UBE2G2 UBE2K USP18 VAV1 XAF1
Column: EMBR-23-e55101-s002.xlsx-Dataset_EV1-gene_name
Caption: robust TE induction, we found a significantly larger number of upregulated IFN genes (Dataset **EV1**)  Dataset EV1  Click here for additional data file

Paper: PMC9442302
